Paper: PMC7820543
Source: Rummagene, which extracts columns of genes from supplementary tables. Genes are given as human symbols even where the study used another organism, and not in the table's order.

Column: mmc2.xlsx-Sheet1-Unnamed_2
Caption: 12 with MELAS, 8 with RCC deficiency, and 1 with ARSACS; Figure 1Bi and **Table S2**  Table S2. Mt genes associated with ARSACS, RCC deficiency, MELAS, and BD
Genes (111): ABCA13 ABCG1 ACADS ACTB AFG1L AKAP10 AKR1C4 AKT1 ALOX12 APP BCL2 BDNF BID CALR CAMK2A CASP8 COMT DAOA DEPTOR DISC1 DNMT1 DNMT3A EHHADH ERBB4 FADS1 FADS2 FOXRED1 FYN G6PD GAP43 GLYAT GSK3A GSTZ1 HINT1 HIP1R HPGDS HSP90B1 HSPA4 HSPA5 IGF1 IL6 IMPA1 INS LARS2 MACROD1 MAPK1 ME2 MECP2 MGME1 MPV17 MRPL33 MRPS33 MT-ATP6 MT-CO2 MT-CYB MT-ND1 MT-ND4 MT-ND5 MT-ND6 MTERF4 MTHFD1 NAPG NDUFS1 NDUFV1 NDUFV2 NDUFV3 NOD2 NOL3 NOS1AP NOS3 NR3C1 NRGN NUBPL OTX2 PC PFKL PLA2G6 POLG POLG2 POMC PPP3CC PRSS35 PSEN2 PTGS1 PTGS2 PTS RACK1 REN RPN2 RRM2B SACS SCO1 SLC25A17 SLC25A26 SLC25A4 SMIM8 SOD1 SOD2 SPR TGM2 TLR4 TNF TRIM42 TRPC4AP TSPO TWNK UCP2 UFD1 UQCC5 VEGFA YWHAH

Column: mmc1.xlsx-Sheet1-Unnamed_1
Caption: we have recently surveyed (Zilocchi et al., 2020) five established databases (Figure 1A and **Table S1**)  Table S1. Human mitochondrial proteins reported in five sources of evidence
Genes (2229): AADAT AARD AARS1 AARS2 AASDHPPT AASS ABAT ABCA13 ABCA8 ABCA9 ABCB10 ABCB6 ABCB7 ABCB8 ABCB9 ABCC12 ABCD1 ABCD2 ABCD3 ABCE1 ABCF2 ABCG1 ABCG2 ABHD10 ABHD11 ABHD16A ABHD6 ABL1 ACAA1 ACAA2 ACACA ACACB ACAD10 ACAD11 ACAD8 ACAD9 ACADL ACADM ACADS ACADSB ACADVL ACAT1 ACAT2 ACBD3 ACCS ACLY ACO1 ACO2 ACOD1 ACOT1 ACOT11 ACOT13 ACOT2 ACOT7 ACOT8 ACOT9 ACOX1 ACOX3 ACP6 ACSBG2 ACSF2 ACSF3 ACSL1 ACSL3 ACSL4 ACSL5 ACSL6 ACSM1 ACSM2A ACSM2B ACSM3 ACSM4 ACSM5 ACSM6 ACSS1 ACSS2 ACSS3 ACTB ACTN1 ACYP2 ADAM28 ADAP2 ADCK1 ADCK2 ADCK5 ADCY10 ADGB ADGRL2 ADH5 ADHFE1 ADIPOQ ADO ADPRS ADSS1 ADSS2 AFG1L AFG2A AFG3L2 AGAP2 AGK AGMAT AGPAT4 AGPAT5 AGPS AGR2 AGTPBP1 AGXT AGXT2 AHCYL1 AIFM1 AIFM2 AIFM3 AIM2 AK2 AK3 AK4 AKAP1 AKAP10 AKR1B1 AKR1B10 AKR1B15 AKR1C4 AKR7A2 AKT1 ALAS1 ALAS2 ALB ALDH18A1 ALDH1B1 ALDH1L1 ALDH1L2 ALDH2 ALDH3A2 ALDH4A1 ALDH5A1 ALDH6A1 ALDH7A1 ALDH9A1 ALG5 ALKBH1 ALKBH3 ALKBH7 ALOX12 AMACR AMBRA1 AMMECR1 AMPD2 AMT ANGEL2 ANK2 ANKRD37 ANKRD44 ANKRD61 ANKZF1 ANTKMT ANXA1 ANXA10 ANXA2 ANXA5 ANXA6 AP2B1 AP2M1 APAF1 APEX1 APEX2 APOE APOO APOOL APP APTX AQP8 ARAF ARF5 ARG1 ARG2 ARGLU1 ARL2 ARL2BP ARL8B ARMC1 ARMC10 ARMCX1 ARMCX2 ARMCX3 ARMCX6 ARMS2 ASAH1 ASAH2 ASB9 ASIC2 ASPDH ASPG ASPNAT ASS1 ATAD1 ATAD3A ATAD3B ATAD3C ATCAY ATF2 ATG12 ATG13 ATG2B ATG4D ATG5 ATG7 ATIC ATP10D ATP13A1 ATP23 ATP2A1 ATP5F1A ATP5F1B ATP5F1C ATP5F1D ATP5F1E ATP5IF1 ATP5MC1 ATP5MC2 ATP5MC3 ATP5ME ATP5MF ATP5MF-PTCD1 ATP5MG ATP5MGL ATP5MJ ATP5MK ATP5PB ATP5PD ATP5PF ATP5PO ATP6V1A ATP7B ATPAF1 ATPAF2 ATPSCKMT ATRNL1 ATXN2 ATXN3 AUH AURKAIP1 BACE1 BAD BAG2 BAG5 BAIAP3 BAK1 BAX BBC3 BBOX1 BBS2 BCAP31 BCAT1 BCAT2 BCKDHA BCKDHB BCKDK BCL2 BCL2A1 BCL2L1 BCL2L10 BCL2L11 BCL2L13 BCL2L2 BCLAF3 BCO2 BCS1L BDH1 BDH2 BDNF BECN1 BID BIK BLID BLOC1S1 BLOC1S2 BLTP2 BLTP3A BLTP3B BMF BMP6 BNIP1 BNIP3 BNIP3L BOK BOLA1 BOLA3 BPHL BPNT1 BRAF BRD8 BRI3BP BRINP3 BSG BTD BZW1 C10orf67 C14orf119 C15orf40 C15orf61 C15orf62 C19orf12 C1QBP C2orf69 C5orf63 C6orf136 C8orf82 CA5A CABS1 CALM3 CALR CALU CAMK2A CANX CAPN1 CAPN10 CAPN2 CAPRIN2 CARD19 CARS2 CASP14 CASP2 CASP3 CASP4 CASP7 CASP8 CASP8AP2 CASP9 CASQ1 CAT CAVIN1 CBR3 CBR4 CCAR2 CCDC127 CCDC15 CCDC182 CCDC191 CCDC51 CCDC90B CCM2 CCN6 CCNB1 CCR7 CCS CCT6A CCT7 CD300C CD34 CD38 CD4 CDC25C CDIPT CDK1 CDK4 CDK5RAP1 CDKN2A CDS2 CEBPZOS CEND1 CENPV CEP89 CERK CERT1 CFAP410 CFAP91 CFL1 CHCHD1 CHCHD10 CHCHD2 CHCHD3 CHCHD4 CHCHD5 CHCHD6 CHCHD7 CHDH CHPF CHPT1 CIAPIN1 CIBAR1 CIDEA CIDEC CIMAP2 CISD1 CISD2 CISD3 CKMT1B CKMT2 CLIC1 CLIC4 CLIC5 CLN5 CLPB CLPP CLPX CLTC CLU CLUH CLYBL CMC1 CMC2 CMC4 CMPK2 CNKSR3 CNP CNPY2 CNR1 CNTN5 COA1 COA3 COA4 COA5 COA6 COA7 COA8 COASY COMT COMTD1 COQ10A COQ10B COQ2 COQ3 COQ4 COQ5 COQ6 COQ7 COQ8A COQ8B COQ9 COX10 COX11 COX14 COX15 COX16 COX17 COX18 COX19 COX20 COX4I1 COX4I2 COX5A COX5B COX6A1 COX6A2 COX6B1 COX6B2 COX6C COX7A1 COX7A2 COX7A2L COX7B COX7B2 COX7C COX8A COX8C COXFA4 COXFA4L2 COXFA4L3 CPNE3 CPOX CPS1 CPT1A CPT1B CPT1C CPT2 CRACDL CRAT CREB1 CREB3L4 CREBZF CRLS1 CROT CRY1 CRYAB CRYZ CS CSE1L CSKMT CTDSP2 CTPS2 CTU1 CTU2 CUEDC1 CUL2 CUTA CWC15 CYB5A CYB5B CYB5R1 CYB5R2 CYB5R3 CYBC1 CYC1 CYCS CYP11A1 CYP11B1 CYP11B2 CYP1A1 CYP1B1 CYP24A1 CYP27A1 CYP27B1 CYP27C1 CYP2D6 CYP2E1 CYP2U1 CYRIB D2HGDH DACT2 DAO DAOA DAP DAP3 DARS2 DBI DBT DCAF5 DCAF8 DCAKD DCK DCPS DCTPP1 DCXR DDAH1 DDAH2 DDIT4 DDOST DDT DDX1 DDX21 DDX28 DDX3X DECR1 DEGS1 DELE1 DENND2D DEPP1 DEPTOR DFFB DGAT2 DGLUCY DGUOK DHCR24 DHFR DHFR2 DHODH DHRS1 DHRS2 DHRS3 DHRS4 DHRS4L2 DHRS7 DHRS7B DHRSX DHTKD1 DHX30 DHX32 DHX36 DIABLO DIMT1 DISC1 DLAT DLD DLG4 DLGAP3 DLGAP5 DLST DMAC1 DMAC2 DMAC2L DMGDH DMPK DNA2 DNAAF9 DNAJA1 DNAJA3 DNAJC11 DNAJC15 DNAJC19 DNAJC28 DNAJC30 DNAJC4 DNAJC5 DNLZ DNM1 DNM1L DNM2 DNM3 DNMT1 DNMT3A DOCK8 DOK4 DOK6 DOK7 DPYSL4 DSTN DTNB DTYMK DUS2 DUSP14 DUSP18 DUSP21 DUSP26 DUT DYNLL1 E2F1 EARS2 ECH1 ECHDC1 ECHDC2 ECHDC3 ECHS1 ECI1 ECI2 ECSIT EEF1B2 EEF1G EEF2 EEFSEC EFHD1 EHHADH EIF4EBP1 EIF4EBP2 ELAC2 ELK3 EMC2 EMC8 ENDOG ENO1 ENOSF1 ENTREP2 ENY2 EPDR1 EPHX2 EPRS1 ERAL1 ERAP2 ERBB4 ERBIN ERCC6L2 ERN1 ESR2 ESYT1 ETF1 ETFA ETFB ETFBKMT ETFDH ETFRF1 ETHE1 ETNPPL EVI5L EXD2 EXOG FAAH FABP1 FADS1 FADS2 FAHD1 FAHD2A FAHD2B FAM107B FAM110B FAM124B FAM162A FAM171B FAM185A FAM194C FAM222A FANCG FARS2 FASLG FASN FASTK FASTKD1 FASTKD2 FASTKD3 FASTKD4 FASTKD5 FATE1 FBXL12 FBXL4 FBXO17 FBXO7 FBXW7 FDPS FDX1 FDX2 FDXR FECH FEN1 FGF13 FGFR1OP2 FGR FH FHIT FHL1 FIBP FIS1 FKBP10 FKBP11 FKBP2 FKBP4 FKBP8 FLAD1 FLOT2 FLVCR1 FMC1 FOXK2 FOXO1 FOXO3 FOXRED1 FPGS FRMD6 FSIP2 FTH1 FTL FTMT FUNDC1 FUNDC2 FXN FYN FZD9 G0S2 G6PD GABPB1 GADD45GIP1 GALK2 GANAB GAP43 GAPDH GAPDHS GARS1 GART GATB GATC GATD3 GATM GCAT GCDH GCK GCKR GCLC GCLM GCSH GDAP1 GDAP1L1 GDF15 GDPD1 GFAP GFER GFM1 GFM2 GGPS1 GHITM GIMAP8 GIT1 GJA1 GK GK2 GK5 GLDC GLOD4 GLOD5 GLRX2 GLRX5 GLS GLS2 GLUD1 GLUD2 GLUL GLYAT GLYCTK GM2A GMFB GMPPB GMPR GMPR2 GNB1 GNG5 GNPAT GNRH1 GOLPH3 GOT2 GPAM GPAT2 GPD1 GPD2 GPER1 GPI GPN1 GPS2 GPT GPT2 GPX1 GPX4 GRAMD4 GRHPR GRPEL1 GRPEL2 GRSF1 GSDMC GSE1 GSK3A GSK3B GSR GSTA4 GSTK1 GSTM4 GSTO1 GSTP1 GSTZ1 GTF3C4 GTPBP10 GTPBP3 GTPBP6 GTPBP8 GUCY2C GUF1 GUK1 GZMB HACD3 HACL2 HADH HADHA HADHB HAGH HAO2 HAP1 HARS1 HARS2 HAUS3 HAX1 HCCS HCFC1 HCLS1 HCRT HDAC2 HDDC2 HDHD3 HDHD5 HEATR1 HEATR6 HEBP1 HEBP2 HELZ2 HEMK1 HFE HIBADH HIBCH HIF3A HIGD1A HIGD2A HINT1 HINT2 HINT3 HIP1R HIVEP1 HJURP HK1 HK2 HK3 HKDC1 HLCS HMBS HMGCL HMGCLL1 HMGCS2 HMGN5 HMOX1 HNRNPK HOGA1 HOXB9 HPDL HPGDS HRAS HRK HS1BP3 HSCB HSD17B10 HSD17B4 HSD17B8 HSD3B1 HSD3B2 HSDL1 HSDL2 HSH2D HSP90AA1 HSP90AB1 HSP90B1 HSPA1A HSPA1B HSPA4 HSPA5 HSPA8 HSPA9 HSPB1 HSPB7 HSPD1 HSPE1 HTATIP2 HTD2 HTRA2 HYKK HYOU1 IARS2 IBA57 ICA1L ICOSLG IDE IDH1 IDH2 IDH3A IDH3B IDH3G IDI1 IDNK IDO1 IER5L IFI27 IFI27L1 IFI27L2 IFI6 IFIT3 IFT74 IGF1 IKBKE IL24 IL3 IL6 ILF3 IMMP1L IMMP2L IMMT IMPA1 IMPA2 INS IQCN IREB2 IRF5 IRF6 IRGM ISCA1 ISCA2 ISCU ISOC2 ITGA3 IVD JARID2 JTB JUN KANK2 KARS1 KCNJ1 KCNJ11 KCNMA1 KEAP1 KGD4 KIAA0930 KIAA1191 KIAA2013 KIF16B KIF1B KIFBP KLC2 KLHDC9 KLHL29 KLK6 KMO KRAS KRT18 KRT19 KRT20 KRT5 KYAT1 KYAT3 KYNU L2HGDH LACTB LACTB2 LAMC1 LAMTOR3 LAP3 LARS2 LDHAL6B LDHB LDHD LEP LETM1 LETM2 LETMD1 LGALS12 LGALS3 LIAS LIG1 LIG3 LIPI LIPT1 LIPT2 LMAN1 LOC102724023 LONP1 LONP2 LPIN1 LRPPRC LRRC10 LRRC24 LRRC28 LRRC59 LRRK1 LRRK2 LSS LTAP1 LYN LYPLA1 LYPLAL1 LYRM1 LYRM2 LYRM4 LYRM7 LYRM9 LYSMD2 M1AP MACC1 MACROD1 MACROH2A1 MAFF MAIP1 MALSU1 MAOA MAOB MAP1LC3B MAP1LC3C MAP2K1 MAP2K2 MAPK1 MAPK10 MAPK11 MAPK12 MAPK14 MAPK3 MAPK8 MAPK8IP1 MAPK9 MAPT MARCHF5 MARK2 MARS2 MAVS MB MCAT MCCC1 MCCC2 MCCD1 MCEE MCL1 MCRIP2 MCU MCUB MCUR1 MDH1 MDH2 ME1 ME2 ME3 MECP2 MECR METAP1D METTL15 METTL17 METTL5 METTL8 METTL9 MFF MFHAS1 MFN1 MFN2 MGARP MGME1 MGST1 MGST3 MICOS10 MICOS13 MICU1 MICU2 MICU3 MIEF1 MIEF2 MIGA1 MIGA2 MIMS1 MIMS2 MIPEP MISO1 MIX23 MLEC MLH1 MLX MLXIP MLYCD MMAA MMAB MMACHC MMADHC MMP2 MMUT MOAP1 MOBP MOCS1 MOGS MORN1 MPC1 MPC1L MPC2 MPG MPST MPV17 MPV17L MPV17L2 MRM1 MRM2 MRM3 MRPL1 MRPL10 MRPL11 MRPL12 MRPL13 MRPL14 MRPL15 MRPL16 MRPL17 MRPL18 MRPL19 MRPL2 MRPL20 MRPL21 MRPL22 MRPL23 MRPL24 MRPL27 MRPL28 MRPL3 MRPL30 MRPL32 MRPL33 MRPL34 MRPL35 MRPL36 MRPL37 MRPL38 MRPL39 MRPL4 MRPL40 MRPL41 MRPL42 MRPL43 MRPL44 MRPL45 MRPL46 MRPL47 MRPL48 MRPL49 MRPL50 MRPL51 MRPL52 MRPL53 MRPL54 MRPL55 MRPL57 MRPL58 MRPL9 MRPS10 MRPS11 MRPS12 MRPS14 MRPS15 MRPS16 MRPS17 MRPS18A MRPS18B MRPS18C MRPS2 MRPS21 MRPS22 MRPS23 MRPS24 MRPS25 MRPS26 MRPS27 MRPS28 MRPS30 MRPS31 MRPS33 MRPS34 MRPS35 MRPS5 MRPS6 MRPS7 MRPS9 MRRF MRS2 MSRA MSRB2 MSRB3 MSTO1 MT-ATP6 MT-ATP8 MT-CO1 MT-CO2 MT-CO3 MT-CYB MT-ND1 MT-ND2 MT-ND3 MT-ND4 MT-ND4L MT-ND5 MT-ND6 MT3 MTARC1 MTARC2 MTCH1 MTCH2 MTCP1 MTERF1 MTERF2 MTERF3 MTERF4 MTFMT MTFP1 MTFR1 MTFR1L MTFR2 MTG1 MTG2 MTHFD1 MTHFD1L MTHFD2 MTHFD2L MTHFS MTIF2 MTIF3 MTLN MTO1 MTOR MTPAP MTRES1 MTRF1 MTRF1L MTRFR MTUS1 MTX1 MTX2 MTX3 MUL1 MUTYH MX1 MX2 MXD1 MXI1 MYC MYCBP MYG1 MYH10 MYH7B MYH9 MYL10 MYL6 MYO19 MYOC MYOM2 NACC2 NADK2 NAGS NAPG NARS2 NAV2 NAXD NAXE NBR1 NCBP1 NCEH1 NCOA4 NCSTN NDFIP2 NDRG4 NDUFA1 NDUFA10 NDUFA11 NDUFA12 NDUFA13 NDUFA2 NDUFA3 NDUFA5 NDUFA6 NDUFA7 NDUFA8 NDUFA9 NDUFAB1 NDUFAF1 NDUFAF2 NDUFAF3 NDUFAF4 NDUFAF5 NDUFAF6 NDUFAF7 NDUFAF8 NDUFB1 NDUFB10 NDUFB11 NDUFB2 NDUFB3 NDUFB4 NDUFB5 NDUFB6 NDUFB7 NDUFB8 NDUFB9 NDUFC1 NDUFC2 NDUFC2-KCTD14 NDUFS1 NDUFS2 NDUFS3 NDUFS4 NDUFS5 NDUFS6 NDUFS7 NDUFS8 NDUFV1 NDUFV2 NDUFV3 NENF NEU4 NF1 NF2 NFKB1 NFS1 NFU1 NGB NGDN NGRN NIF3L1 NIPSNAP1 NIPSNAP2 NIPSNAP3A NIPSNAP3B NIT1 NIT2 NKTR NLN NLRP3 NLRP5 NLRX1 NME1 NME2 NME3 NME4 NME6 NME7 NMNAT3 NMT1 NNT NOA1 NOC3L NOCT NOD2 NOL3 NOL6 NOL7 NOMO1 NOS1 NOS1AP NOS3 NOX4 NOXO1 NPEPPS NQO1 NR3C1 NR4A1 NRDC NRGN NRP1 NSUN2 NSUN3 NSUN4 NT5C NT5DC2 NT5DC3 NT5M NTHL1 NTSR1 NUBPL NUCB2 NUDT1 NUDT13 NUDT19 NUDT2 NUDT5 NUDT6 NUDT8 NUDT9 OAS1 OAT OBSCN OCIAD1 OCIAD2 OGDH OGDHL OGG1 OGT OLFM4 OMA1 OPA1 OPA3 OSBPL1A OSGEPL1 OTC OTULIN OTX2 OXA1L OXCT1 OXCT2 OXLD1 OXNAD1 OXR1 OXSM P2RY1 P2RY12 P4HA1 P4HB PABPC5 PACS2 PACSIN2 PADI2 PAGE4 PAICS PAIP2B PAK5 PAM16 PANK2 PAPSS1 PAPSS2 PARG PARK7 PARL PARP1 PARP9 PARS2 PC PCBD2 PCCA PCCB PCF11 PCK1 PCK2 PCLAF PCMT1 PDE12 PDE2A PDF PDHA1 PDHA2 PDHB PDHX PDIA3 PDK1 PDK2 PDK3 PDK4 PDP1 PDP2 PDPK1 PDPR PDSS1 PDSS2 PECR PEMT PERP PET100 PET117 PEX11B PEX19 PFDN2 PFDN4 PFKFB4 PFKL PGAM5 PGAP4 PGD PGK1 PGR PGRMC2 PGS1 PHB1 PHB2 PHKA1 PHYH PHYHIPL PHYKPL PI4K2A PI4KA PI4KB PICK1 PIF1 PIGBOS1 PIK3CA PIN4 PINK1 PISD PITRM1 PJVK PKLR PKM PLA2G4A PLA2G4B PLA2G6 PLD5 PLD6 PLEKHN1 PLGRKT PLIN4 PLIN5 PLN PLPBP PLSCR3 PMAIP1 PMPCA PMPCB PNKD PNKP PNPLA2 PNPLA3 PNPLA4 PNPLA7 PNPLA8 PNPO PNPT1 POLDIP2 POLG POLG2 POLR1G POLRMT POMC PON2 POR POU5F1 POU5F1B PPA2 PPARA PPARG PPARGC1A PPARGC1B PPEF1 PPIB PPIF PPL PPM1H PPM1J PPM1K PPM1M PPOX PPP1CC PPP1R12B PPP1R14A PPP1R15A PPP1R27 PPP2CA PPP2R1A PPP2R2B PPP3CA PPP3CC PPP3R1 PPP6C PPTC7 PPWD1 PRDM10 PRDX1 PRDX2 PRDX3 PRDX4 PRDX5 PRDX6 PRELID1 PRELID2 PRELID3A PRELID3B PREPL PRIMPOL PRKACA PRKCA PRKCE PRKN PRNP PRODH PRODH2 PRORP PRPSAP1 PRR5L PRSS35 PRUNE2 PRXL2A PSAP PSEN1 PSEN2 PSMA6 PSMB3 PSTK PTCD1 PTCD2 PTCD3 PTCHD4 PTEN PTGES PTGES2 PTGR3 PTGS1 PTGS2 PTPMT1 PTPN1 PTPN11 PTPN4 PTRH1 PTRH2 PTS PUM1 PUS1 PUS10 PUSL1 PXMP2 PXMP4 PYCARD PYCR1 PYCR2 PYROXD2 PYURF QARS1 QDPR QRSL1 QSOX2 QTRT1 QTRT2 RAB10 RAB11B RAB11FIP5 RAB1B RAB21 RAB24 RAB26 RAB29 RAB32 RAB35 RAB38 RAB3A RAB3D RAB40AL RAB5A RAB5B RAB5C RAB5IF RAB7A RACK1 RAD51 RAD51C RAF1 RAI14 RALA RANBP6 RAP1B RAP1GDS1 RARS1 RARS2 RASD2 RBFA RCC1L RCN2 RDH11 RDH13 RDH14 RECQL4 REEP1 REM1 REN REXO2 RFK RGS2 RHBDD1 RHEB RHOA RHOT1 RHOT2 RICTOR RIDA RIMS3 RIPK1 RIPK2 RIPK3 RMDN1 RMDN3 RMND1 RNASEH1 RNASEL RNF144B RNF185 RNF5 ROMO1 RPIA RPL10 RPL10A RPL13 RPL18 RPL18A RPL23 RPL3 RPL30 RPL31 RPL32 RPL34 RPL35A RPL36 RPL4 RPL5 RPL6 RPL7 RPL8 RPLP0 RPLP2 RPN1 RPN2 RPP14 RPS10 RPS13 RPS14 RPS15A RPS16 RPS17 RPS18 RPS19 RPS27A RPS3 RPS3A RPS6KA6 RPS6KB1 RPS8 RPS9 RPUSD2 RPUSD3 RPUSD4 RRBP1 RRM2B RSAD1 RSAD2 RTKN RTL10 RTN4IP1 RUMY1 RUNDC3B RUNX1T1 RUVBL2 RXRA S1PR4 SACM1L SACS SAMM50 SAR1A SAR1B SARDH SARM1 SARS2 SAT2 SCARB2 SCCPDH SCIMP SCO1 SCO2 SCP2 SDHA SDHAF1 SDHAF2 SDHAF3 SDHAF4 SDHB SDHC SDHD SDR39U1 SDS SDSL SECISBP2 SELENOO SEPTIN4 SERAC1 SERHL2 SESN2 SESN3 SETD9 SFXN1 SFXN2 SFXN3 SFXN4 SFXN5 SGK1 SH3BP5 SH3GLB1 SHC1 SHMT1 SHMT2 SIAH1 SIAH3 SIRT1 SIRT2 SIRT3 SIRT4 SIRT5 SIRT6 SIRT7 SIVA1 SLC11A2 SLC16A1 SLC16A11 SLC16A7 SLC22A4 SLC25A1 SLC25A10 SLC25A11 SLC25A12 SLC25A13 SLC25A14 SLC25A15 SLC25A16 SLC25A17 SLC25A18 SLC25A19 SLC25A2 SLC25A20 SLC25A21 SLC25A22 SLC25A23 SLC25A24 SLC25A25 SLC25A26 SLC25A27 SLC25A28 SLC25A29 SLC25A3 SLC25A30 SLC25A31 SLC25A32 SLC25A33 SLC25A34 SLC25A35 SLC25A36 SLC25A37 SLC25A38 SLC25A39 SLC25A4 SLC25A40 SLC25A41 SLC25A42 SLC25A43 SLC25A44 SLC25A45 SLC25A46 SLC25A47 SLC25A48 SLC25A5 SLC25A51 SLC25A52 SLC25A53 SLC25A6 SLC27A1 SLC27A2 SLC27A3 SLC2A1 SLC2A4 SLC30A6 SLC30A9 SLC35B3 SLC35E1 SLC35F6 SLC37A4 SLC44A1 SLC44A2 SLC44A5 SLC6A14 SLC8A1 SLC8A3 SLC8B1 SLC9A1 SLC9A6 SLC9B2 SLIRP SLIT3 SMCP SMDT1 SMIM12 SMIM20 SMIM8 SMPD2 SMURF1 SMYD5 SNAP23 SNAP29 SNCA SND1 SNN SNPH SNRPE SOD1 SOD2 SORD SOX10 SOX4 SP140 SPARC SPART SPATA18 SPATA19 SPATA20 SPATA2L SPATA7 SPCS2 SPG7 SPHK1 SPHK2 SPHKAP SPIN1 SPIRE1 SPNS1 SPR SPRYD4 SPSB3 SPTLC2 SQOR SQSTM1 SRBD1 SRC SRI SRPRB SSBP1 SSR4 STAP1 STAR STARD13 STARD3 STARD7 STAT3 STING1 STK11 STMP1 STOM STOML1 STOML2 STX17 STXBP1 STYXL1 SUCLA2 SUCLG1 SUCLG2 SUGCT SUOX SUPV3L1 SURF1 SYBU SYNE2 SYNJ2BP TACO1 TAF3 TAL2 TAMM41 TANC2 TANGO2 TARS1 TARS2 TAT TBC1D15 TBC1D32 TBC1D9 TBC1D9B TBL1X TCAIM TCHP TCIRG1 TDRD7 TDRKH TECR TEFM TERT TEX47 TFAM TFAP2C TFAP4 TFB1M TFB2M TFDP2 TFRC TGM2 TH THAP3 THEM4 THEM5 THG1L THNSL1 THOP1 THRSP TICAM1 TIGAR TIMCC TIMM10 TIMM10B TIMM13 TIMM17A TIMM17B TIMM21 TIMM22 TIMM23 TIMM23B TIMM29 TIMM44 TIMM50 TIMM8A TIMM8B TIMM9 TIMMDC1 TK2 TKT TLR4 TM9SF4 TMBIM4 TMBIM6 TMED10 TMED9 TMEM11 TMEM126A TMEM126B TMEM135 TMEM141 TMEM143 TMEM144 TMEM14A TMEM14B TMEM14C TMEM160 TMEM177 TMEM186 TMEM205 TMEM223 TMEM242 TMEM256 TMEM263 TMEM65 TMEM69 TMEM70 TMEM71 TMEM8B TMLHE TMTC1 TMTC3 TMX1 TMX2 TNF TNFRSF1A TNRC18 TOMM20 TOMM20L TOMM22 TOMM34 TOMM40 TOMM40L TOMM5 TOMM6 TOMM7 TOMM70 TOP1MT TOP3A TP53 TP53AIP1 TP53BP2 TP63 TPI1 TPP1 TPPP TRABD TRAF3 TRAF6 TRAK1 TRAK2 TRAP1 TRIAP1 TRIB3 TRIM14 TRIM31 TRIM39 TRIM42 TRIT1 TRMT1 TRMT10C TRMT11 TRMT2B TRMT5 TRMT61B TRMU TRNT1 TRPC4AP TRPV1 TRUB1 TRUB2 TSFM TSPO TSPOAP1 TST TSTD1 TSTD3P TTC19 TTC24 TTC32 TUBA1A TUBB TUBB3 TUFM TUSC2 TUSC3 TWF1 TWNK TXN TXN2 TXNDC12 TXNDC15 TXNIP TXNRD1 TXNRD2 TXNRD3 TYMP TYMS TYSND1 UBA1 UBA52 UBB UBC UBE2H UBE2N UBE3B UBIAD1 UBL4B UCHL5 UCP1 UCP2 UCP3 UFD1 ULK1 UNG UQCC1 UQCC2 UQCC3 UQCC4 UQCC5 UQCR10 UQCR11 UQCRB UQCRC1 UQCRC2 UQCRFS1 UQCRH UQCRHL UQCRQ URI1 UROS USP15 USP30 USP34 USP42 USP48 USP54 USP9Y VAMP1 VAMP8 VAPB VARS1 VARS2 VAT1 VAV1 VDAC1 VDAC2 VDAC3 VEGFA VHL VIM VPS13A VPS13C VPS13D VPS35 VRK2 VWA8 WARS2 WASF1 WDR26 WDR31 WDR81 WDR93 WDTC1 WNT7A WSB1 WSCD1 WSCD2 WWOX XAF1 XIAP XPC XPNPEP3 XRCC3 YARS2 YBEY YIF1B YJEFN3 YKT6 YME1L1 YRDC YWHAE YWHAG YWHAH YWHAQ YWHAZ ZBED8 ZBTB6 ZDHHC8 ZFYVE1 ZMIZ2 ZNF217 ZNG1B ZZEF1

Column: mmc3.xlsx-BioGrid_Mt_Only_iScience_Protei-Unnamed_2
Caption: 1C were used to determine 2,700 reported PPIs to date (Figures 1C and 1D, **Table S3**)  Table S3. MtPPIs from BioGRID annotated to ARSACS, BD, MELAS, and RCC deficiency
Genes (505): AARS2 ABCB7 ABCD3 ABCE1 ABL1 ACAA2 ACADS ACOT7 ACSL3 ACSL4 ACTB ACTN1 ADO AGPS AGR2 AHCYL1 AIFM1 AKAP10 AKR1B1 AKR1B10 AKR1B15 AKT1 ALB ALDH1B1 ALDH1L1 ALDH2 ALDH6A1 ALDH7A1 ALOX12 ANXA1 ANXA2 ANXA5 APAF1 APEX1 APOE APP ARMC1 ASS1 ATF2 ATG12 ATG13 ATG7 ATIC ATP13A1 ATP6V1A ATXN3 AURKAIP1 BAG2 BAX BCAP31 BCAT2 BCKDHA BCKDHB BCKDK BCL2 BCL2L11 BECN1 BID BLTP3B BNIP3L BPHL BPNT1 BSG C10orf67 C1QBP CALM3 CALR CALU CAMK2A CANX CAPN1 CAPN2 CASP14 CASP2 CASP3 CASP4 CASP8 CASP9 CAT CCNB1 CCS CD4 CDC25C CDIPT CDK1 CDK4 CDKN2A CFL1 CISD3 CLIC1 CLN5 CLPP CLPX CLU COMT COQ9 COX4I1 COX5A COX6A1 COX6B1 COX6C COX7A2 COX7A2L COX7C COXFA4 CPS1 CREB1 CRYAB CS CTDSP2 CUTA CYB5A CYB5B CYB5R3 CYC1 DAO DAOA DCK DDAH2 DDX1 DEPTOR DGUOK DHX36 DISC1 DLD DNAJA1 DNM1L DNMT1 DUSP14 DUT ECH1 ECI1 ECI2 ECSIT EEF1G EEF2 EHHADH EMC8 ENO1 ERBB4 ERN1 ESR2 ETHE1 FADS1 FADS2 FASLG FBXW7 FH FIBP FKBP2 FKBP4 FKBP8 FLOT2 FOXO3 FOXRED1 FTH1 FYN G6PD GAP43 GAPDH GAPDHS GART GATC GJA1 GLDC GLS GLUD1 GLYCTK GM2A GNB1 GNRH1 GPX4 GSK3A GSK3B GSTP1 GSTZ1 GTPBP10 GZMB HADHA HADHB HAGH HAP1 HAX1 HCFC1 HINT1 HIP1R HK1 HMGCL HNRNPK HPGDS HRAS HRK HSP90AA1 HSP90AB1 HSP90B1 HSPA1A HSPA1B HSPA4 HSPA5 HSPA8 HSPA9 HSPB1 HSPD1 HSPE1 HTRA2 IFIT3 IFT74 IGF1 IL24 IMMT IMPA1 IMPA2 INS IRGM ITGA3 JTB JUN KIF1B KMO KRAS KRT18 KRT5 LAP3 LARS2 LDHB LGALS3 LIG3 LONP1 LRPPRC LYN MACROD1 MAPK1 MAPK3 MAPK8 MAPT MB ME2 MECP2 MGME1 MGST3 MIPEP MLH1 MPST MPV17 MRM1 MRPL12 MRPL33 MRPL46 MRPS11 MRPS14 MRPS15 MRPS27 MRPS31 MRPS33 MRPS34 MRPS5 MTERF4 MTHFD1 MTIF2 MTOR MTX2 MXD1 MYC MYH7B MYH9 MYL6 NAPG NDUFA10 NDUFA2 NDUFA3 NDUFA5 NDUFA8 NDUFAB1 NDUFAF7 NDUFB1 NDUFB10 NDUFB3 NDUFB4 NDUFB5 NDUFB6 NDUFB7 NDUFB8 NDUFS1 NDUFS2 NDUFS3 NDUFS4 NDUFS5 NDUFS6 NDUFS7 NDUFS8 NDUFV1 NDUFV2 NDUFV3 NF1 NFKB1 NME2 NME6 NOD2 NOL3 NOS1 NOS1AP NOS3 NQO1 NR3C1 NR4A1 NRP1 NUDT6 OAT OGT OPA1 OSBPL1A OTC OTX2 OXCT1 OXLD1 P4HA1 P4HB PAICS PAPSS2 PARP1 PC PCCB PCK1 PCMT1 PDHA1 PDHB PDK1 PDPK1 PFKL PGK1 PGR PHB1 PHYH PI4KA PICK1 PIK3CA PKM PLA2G4B PLA2G6 PMPCA PMPCB POLG POMC POR PPARG PPEF1 PPIB PPL PPP1CC PPP2CA PPP2R1A PPP3CC PPP6C PRDX2 PRDX3 PRDX5 PRDX6 PRKACA PRKCA PRNP PRSS35 PSAP PSEN1 PSEN2 PTEN PTGES PTGS1 PTGS2 PTPN1 PTPN11 PTPN4 PTS QDPR RAB29 RAB3D RAB7A RAD51C RAF1 RALA RANBP6 RECQL4 REM1 RHOA RHOT2 RICTOR RIPK1 RIPK2 RPL10 RPL13 RPL18 RPL3 RPL34 RPL4 RPL5 RPL6 RPLP0 RPLP2 RPN1 RPN2 RPS13 RPS15A RPS3 RPS6KB1 RPS8 RPS9 RRM2B RTN4IP1 RXRA SCO1 SCO2 SDHA SDHB SGK1 SH3BP5 SHC1 SHMT2 SIVA1 SLC16A7 SLC25A12 SLC25A17 SLC25A20 SLC25A26 SLC25A3 SLC25A4 SLC25A5 SLC25A6 SLC27A2 SLC2A1 SLC9A1 SMCP SMPD2 SNCA SNRPE SOD1 SOD2 SPARC SPR SQSTM1 SRC SRI SSBP1 STOM STXBP1 SUCLG1 SUOX TBL1X TERT TGM2 TH THNSL1 TIMM17B TIMM8A TKT TLR4 TMED10 TMED9 TMEM11 TNF TNFRSF1A TNRC18 TOMM20 TOMM40 TP53 TP63 TPP1 TPPP TRAK2 TRIAP1 TRIM42 TRMT61B TUBB TUFM TWF1 TXN TXNDC12 UBA1 UBB UBC UCP2 UQCC5 UQCRB UQCRC1 UQCRC2 UQCRFS1 UQCRH UQCRQ URI1 VAPB VAV1 VDAC1 VDAC2 VEGFA VHL VIM WNT7A XIAP XPC XRCC3 YBEY YKT6 YWHAE YWHAG YWHAH YWHAQ YWHAZ

Column: mmc3.xlsx-BioGrid_Mt_Only_iScience_Protei-Unnamed_3
Caption: 1C were used to determine 2,700 reported PPIs to date (Figures 1C and 1D, **Table S3**)  Table S3. MtPPIs from BioGRID annotated to ARSACS, BD, MELAS, and RCC deficiency
Genes (913): AARS2 AASDHPPT ABAT ABCA13 ABCB6 ABCD1 ABCE1 ABCF2 ABCG1 ABHD10 ABHD11 ACAA2 ACAD10 ACAD11 ACADL ACAT1 ACAT2 ACLY ACO1 ACO2 ACOT1 ACOT2 ACSF2 ACSM5 ACTB ADAP2 ADH5 ADPRS AFG3L2 AGR2 AGTPBP1 AIFM3 AK2 AK3 AK4 AKAP1 AKAP10 AKR1B1 AKT1 ALB ALDH18A1 ALDH1B1 ALDH2 ALDH4A1 ALDH5A1 ALDH6A1 ALDH7A1 ALKBH3 ALKBH7 ALOX12 AMBRA1 ANKZF1 ANXA1 ANXA2 ANXA5 AP2B1 AP2M1 APEX1 APEX2 APOOL APP APTX ARF5 ARGLU1 ARL2 ARL8B ARMC1 ARMCX2 ARMCX3 ASB9 ATAD3B ATCAY ATF2 ATG4D ATP6V1A ATPAF2 ATXN3 AUH AURKAIP1 BACE1 BAD BAG5 BAK1 BAX BCAP31 BCL2 BCL2A1 BCL2L1 BCL2L10 BCL2L13 BCL2L2 BDH1 BDNF BECN1 BID BIK BLID BLOC1S1 BLOC1S2 BLTP3A BMF BNIP1 BNIP3 BOLA1 BSG C10orf67 C19orf12 C1QBP CALM3 CALR CAMK2A CANX CAPN2 CASP2 CASP3 CASP4 CASP8 CASP9 CAT CCAR2 CCDC15 CCDC51 CCT6A CCT7 CDC25C CDK1 CDK4 CDKN2A CENPV CEP89 CERK CFL1 CHCHD2 CHCHD3 CHCHD4 CHCHD6 CISD2 CISD3 CLIC4 CLPB CLPP CLPX CLU CMC2 CMC4 CNPY2 COA3 COA5 COA6 COA7 COASY COMT COMTD1 COQ2 COQ6 COX11 COX14 COX15 COX16 COX17 COX19 COX4I1 COX4I2 COX5A COX5B COX6A2 COX6B1 COX7C CPOX CPS1 CPT1A CREB1 CRY1 CRYAB CRYZ CSE1L CTU1 CWC15 CYB5R1 CYCS CYP27A1 DAOA DAP3 DBI DBT DCAF5 DCAKD DCPS DCTPP1 DCXR DDIT4 DDOST DDX1 DDX21 DECR1 DENND2D DEPTOR DGUOK DHCR24 DHRS4 DHRS7B DHRSX DHX36 DIABLO DIMT1 DISC1 DLD DLGAP5 DLST DNAJA1 DNAJC11 DNAJC19 DNAJC30 DNAJC4 DNAJC5 DNM2 DNMT1 DNMT3A DSTN DUSP18 DUSP21 DUT DYNLL1 E2F1 ECH1 ECHDC1 ECHDC2 ECHS1 ECI1 ECSIT EEF1B2 EEF1G EEF2 EHHADH EIF4EBP1 ELK3 EMC2 ENDOG ENO1 ENY2 EPDR1 ERBB4 ESR2 ESYT1 ETFA ETFB ETFDH ETNPPL EVI5L FAHD2A FAM124B FAM194C FASLG FASN FBXL12 FBXO7 FBXW7 FDPS FDX1 FEN1 FGF13 FGFR1OP2 FH FHL1 FIS1 FKBP4 FKBP8 FLOT2 FOXO1 FOXRED1 FRMD6 FUNDC1 FXN FYN G6PD GADD45GIP1 GANAB GAP43 GAPDH GART GCDH GCSH GFER GHITM GIMAP8 GIT1 GK GLOD4 GLRX5 GLS GLYCTK GNB1 GPAM GPI GPT2 GPX4 GRAMD4 GRHPR GRPEL1 GSE1 GSK3A GSK3B GSTK1 GSTO1 GSTP1 GSTZ1 GTF3C4 GTPBP3 GTPBP8 GUF1 GUK1 HADH HADHA HADHB HAGH HAP1 HCCS HCFC1 HDAC2 HDDC2 HIBADH HIBCH HIGD1A HIGD2A HINT1 HINT2 HINT3 HIVEP1 HK1 HMBS HMGCLL1 HMGCS2 HNRNPK HPDL HPGDS HSD17B10 HSD3B2 HSP90AA1 HSP90AB1 HSP90B1 HSPA1A HSPA4 HSPA5 HSPA8 HSPA9 HSPB1 HSPB7 HSPD1 HSPE1 HTATIP2 HYOU1 IARS2 IDE IDH2 IDH3A IDH3G IDO1 IFI6 IKBKE IL24 ILF3 IMMT IMPA1 IREB2 ISCU ISOC2 JUN KANK2 KEAP1 KGD4 KIAA0930 KIAA1191 KIAA2013 KLC2 KRT18 KRT19 KRT5 KYNU LACTB LACTB2 LAMC1 LAMTOR3 LAP3 LARS2 LDHAL6B LDHB LETM1 LETM2 LETMD1 LGALS3 LIG3 LIPT1 LMAN1 LONP1 LRPPRC LRRC59 LRRK2 LYN LYPLAL1 LYRM2 LYRM7 M1AP MACROD1 MAFF MAP1LC3B MAP2K1 MAP2K2 MAPK1 MAPK10 MAPK11 MAPK12 MAPK14 MAPK8 MAPK8IP1 MAPK9 MAPT MARK2 MARS2 MAVS MCCC1 MCCC2 MCEE MCL1 MDH1 MDH2 ME2 MECP2 METTL8 MGME1 MGST1 MICU1 MICU2 MIPEP MISO1 MIX23 MLEC MLX MOAP1 MOBP MOGS MPG MPV17 MPV17L MRM1 MRPL1 MRPL10 MRPL11 MRPL12 MRPL13 MRPL17 MRPL19 MRPL20 MRPL21 MRPL22 MRPL23 MRPL24 MRPL27 MRPL28 MRPL3 MRPL32 MRPL34 MRPL35 MRPL38 MRPL4 MRPL40 MRPL42 MRPL44 MRPL45 MRPL46 MRPL47 MRPL48 MRPL49 MRPL50 MRPL51 MRPL52 MRPL53 MRPL9 MRPS16 MRPS18A MRPS2 MRPS22 MRPS23 MRPS24 MRPS30 MRPS31 MRPS33 MRPS6 MRRF MSRB2 MTCH1 MTCH2 MTCP1 MTERF3 MTERF4 MTFMT MTG1 MTHFD1 MTIF3 MTOR MTRFR MTX1 MTX3 MUL1 MX1 MXD1 MXI1 MYC MYH10 MYH9 MYL10 MYL6 MYO19 MYOC NARS2 NBR1 NCOA4 NCSTN NDFIP2 NDUFA11 NDUFA12 NDUFA13 NDUFA5 NDUFA6 NDUFA7 NDUFA8 NDUFA9 NDUFAF1 NDUFAF7 NDUFB11 NDUFB9 NDUFS1 NDUFV1 NDUFV2 NDUFV3 NENF NF1 NF2 NFKB1 NFS1 NFU1 NGB NIF3L1 NIPSNAP1 NIT1 NLN NLRP3 NME1 NME2 NME3 NME7 NMT1 NNT NOD2 NOL3 NOL6 NOL7 NOS1 NOS3 NPEPPS NQO1 NR3C1 NR4A1 NRGN NSUN2 NSUN4 NUBPL NUDT9 OAT OCIAD1 OCIAD2 OGDH OLFM4 OPA3 OTULIN OTX2 OXCT1 OXLD1 OXSM P4HA1 P4HB PAM16 PARK7 PARP1 PC PCBD2 PCK1 PCK2 PCMT1 PDHA1 PDHB PDIA3 PDK1 PDK3 PDP1 PDSS2 PFDN2 PFKL PGD PGK1 PHB1 PHB2 PHKA1 PI4K2A PICK1 PIK3CA PINK1 PITRM1 PKM PLA2G4A PLA2G6 PLGRKT PLIN4 PMAIP1 PMPCA PNKD PNKP PNPO POLDIP2 POLG POLG2 PON2 POR POU5F1 PPA2 PPARA PPARG PPARGC1A PPIB PPIF PPM1H PPP1CC PPP1R14A PPP2CA PPP2R1A PPP3CA PPP3CC PPP3R1 PPTC7 PRDX1 PRDX2 PRDX3 PRDX4 PRDX5 PRDX6 PRKCA PRKCE PRPSAP1 PRSS35 PRUNE2 PSAP PSEN1 PSEN2 PSMA6 PTCD2 PTCD3 PTEN PTGR3 PTGS2 PTPN11 PTS PUSL1 PYCARD PYCR1 PYCR2 QDPR QTRT1 RAB10 RAB11B RAB11FIP5 RAB1B RAB21 RAB26 RAB35 RAB38 RAB3A RAB5A RAB5B RAB5C RAB7A RAI14 RALA RANBP6 RAP1B RAP1GDS1 RASD2 RCN2 RDH11 RDH13 REXO2 RGS2 RHEB RHOA RHOT2 RICTOR RIPK1 RIPK3 RMDN3 RNF185 RPL10 RPL10A RPL13 RPL18 RPL23 RPL3 RPL30 RPL31 RPL32 RPL34 RPL35A RPL36 RPL4 RPL5 RPL6 RPL7 RPL8 RPLP0 RPLP2 RPN2 RPS10 RPS13 RPS14 RPS15A RPS16 RPS17 RPS18 RPS19 RPS27A RPS3 RPS3A RPS6KA6 RPS6KB1 RPS8 RPS9 RPUSD2 RRBP1 RRM2B RTKN RUVBL2 SACS SAMM50 SAR1A SARS2 SCCPDH SCO1 SDHA SDHB SECISBP2 SERAC1 SFXN1 SFXN3 SFXN5 SH3GLB1 SHC1 SHMT2 SIRT1 SIRT2 SIRT3 SIRT5 SIRT6 SIRT7 SLC16A1 SLC25A1 SLC25A11 SLC25A13 SLC25A24 SLC25A3 SLC25A4 SLC25A41 SLC25A5 SLC27A3 SLC30A6 SLIRP SMIM12 SMIM8 SMURF1 SNAP29 SNCA SND1 SNRPE SOD1 SOD2 SORD SOX4 SPATA7 SPIN1 SPNS1 SPR SQSTM1 SRBD1 SRC SRI SRPRB SSBP1 SSR4 STAT3 STK11 STOM STOML1 STOML2 STXBP1 SUCLA2 SUCLG1 SUCLG2 SUGCT SUOX SURF1 SYBU SYNE2 SYNJ2BP TACO1 TAMM41 TANGO2 TBC1D9B TECR TFAM TFAP2C TFB1M TGM2 THAP3 THEM4 THG1L THRSP TICAM1 TIMCC TIMM10 TIMM13 TIMM8B TIMM9 TIMMDC1 TKT TM9SF4 TMBIM4 TMBIM6 TMED9 TMEM126A TMEM126B TMEM14C TMEM205 TMEM263 TMX1 TMX2 TNF TNFRSF1A TOMM20 TOMM22 TOMM40 TOMM5 TOMM6 TOP3A TP53 TP53AIP1 TP53BP2 TP63 TPI1 TRAF3 TRAF6 TRAP1 TRIB3 TRIM14 TRIM39 TRIM42 TRMT2B TRMT61B TRPC4AP TRUB1 TST TTC19 TUBA1A TUBB TUFM TUSC3 TWF1 TXN TXN2 TXNIP TXNRD1 UBA1 UBC UBE2N UBIAD1 UCHL5 UCP2 UNG UQCC1 UQCC5 UQCRB UQCRC1 UQCRC2 UQCRFS1 USP48 USP54 VAT1 VAV1 VDAC1 VDAC2 VDAC3 VEGFA VHL VIM VPS35 WARS2 WWOX XAF1 XIAP XPC YBEY YME1L1 YWHAE YWHAG YWHAH YWHAQ YWHAZ ZFYVE1
